Gene lists read by software from the paper's tables and supplementary files (Rummagene). Names were converted to human gene symbols, whatever the organism studied; row order is not kept.

Genes (841): ABCA2 ABHD14B ABR ABTB3 ACADVL ACAP3 ACP2 ACTG2 ACTN1 ACTR1B ADAM11 ADAM19 ADAMTS13 ADAMTS15 ADAMTS16 ADCYAP1 ADD2 ADGRF5 AFF3 AGAP3 AGER AGRN AHNAK AK1 AKAP8L AKT2 ALDH1A2 ALDH4A1 ALPK2 AMDHD2 ANAPC5 ANGPTL4 ANKFY1 ANKRD52 ANKRD6 ANKRD9 ANTKMT AP1G2 AP2M1 AP2S1 APBA1 APBA2 APC2 APCDD1 APLP2 ARF3 ARFGAP1 ARGLU1 ARHGAP1 ARHGEF17 ARHGEF25 ARHGEF7 ARMCX5 ASIC2 ASTN2 ATG4B ATP1A3 ATP1B1 ATP6V0E2 ATP9A ATRNL1 B2M B3GALT6 B3GAT1 B3GLCT B4GALNT4 B4GALT7 B4GAT1 BAIAP3 BARHL1 BARHL2 BCL2L1 BCL9L BEGAIN BMP1 BRD9 BRSK1 BRSK2 C1orf159 C21orf58 C2CD4C CACFD1 CACNA1C CACNA1H CACNG7 CADM1 CADM3 CADPS CALB1 CAMKK2 CAMTA2 CAPN1 CAPN10 CAPN15 CARHSP1 CASKIN1 CASZ1 CBARP CBLN1 CCDC136 CCDC28B CCDC3 CCDC88C CCDC92 CCN2 CCNF CCNL2 CCS CD151 CD248 CD276 CDC37 CDH2 CDH24 CDH4 CDH6 CDK10 CDK2 CDK5R2 CDKN2A CDKN2B CELF3 CELF5 CELSR3 CEP164 CERCAM CFAP410 CFH CHCHD5 CHID1 CHKB CHPF2 CHRNA4 CHST8 CHTF18 CIC CIRBP CLASRP CLCN7 CLDN11 CLDND2 CLEC18B CLEC18C CLEC3A CLIP2 CLN3 CLSTN1 CLSTN2 CNN1 CNR1 CNTFR CNTN2 COL11A1 COL18A1 COL26A1 COL27A1 COL2A1 COL4A1 COL4A2 COL5A1 COL5A2 COL7A1 COL8A1 COL9A1 COL9A2 COMMD4 COMTD1 COPZ2 CPA4 CPE CPLX1 CPT1A CPT1B CPXM1 CRABP1 CRIM1 CRIP2 CRLF1 CROCC CSNK1E CTSA CTSZ CTTN CTXN1 CUL9 CXXC1 CYBC1 CYFIP2 CYP26B1 D2HGDH DAB2 DAB2IP DACH1 DACH2 DACT2 DAPK3 DBNL DCBLD1 DCC DCHS2 DCTN1 DDB2 DDRGK1 DDX11 DEAF1 DENND4B DENND6B DGCR2 DGKZ DHRS13 DHRS3 DIP2A DIP2C DIRAS1 DISP3 DKK2 DLC1 DMD DNAAF9 DNAJC5 DNER DNM1 DOT1L DPYSL4 DRAXIN DRC4 DUS1L DVL1 DYNC2I2 EBF1 EDIL3 EDNRA EFEMP2 EFHC1 EFR3B EFS ELMO2 ELN EMC10 EME2 EMILIN2 EML3 ENDOG ENGASE ENO1 EPM2AIP1 ERBB4 EVL EVX2 EXD3 EXOC7 EXOSC10 FAM193B FAM227A FAM229A FAM234A FAM89B FANK1 FASTK FAXC FBF1 FBN1 FBXL17 FBXL19 FBXO44 FBXW5 FCHSD1 FHIP2B FIBP FILIP1L FIS1 FKBP10 FLNB FLNC FN1 FNDC5 FOXC1 FOXC2 FOXO6 FOXP1 FSTL1 FURIN FZD3 GAK GALNS GALNT1 GALNT14 GALNT8 GALT GATD1 GCDH GDF5 GDF6 GDPD3 GGA1 GGT7 GIGYF1 GIPC1 GLB1L2 GLIPR1 GOLGA1 GOLGA6L9 GOLGA8A GOLGA8B GPAA1 GPC2 GPR153 GPR162 GPRIN3 GRAMD2B GRIA2 GRIK1 GRIN2C GRIPAP1 GRK2 GRK6 GRN GULP1 H1-10 H4C11 HAPLN3 HDAC10 HDAC8 HECTD4 HES4 HES6 HEXD HGSNAT HIP1R HMGN3 HNF1B HNRNPA2B1 HNRNPK HOMER3 HOXA10 HOXA4 HOXA5 HOXA6 HOXB3 HOXB4 HOXB6 HOXC4 HOXC6 HOXD4 HOXD9 HSPA2 HSPBP1 HSPG2 HTRA1 HUWE1 ID1 ID2 ID3 IER3 IFITM3 IFT172 IGFBP3 IGFBP4 IGFBP7 IGFBPL1 IGLON5 IL11RA IL13RA1 IMPDH1 INHBA INPPL1 INTS1 IRAK1 IRGQ ISYNA1 ITGA1 ITGA11 ITGA3 ITGA7 ITGAV ITPK1 JADE1 JPH4 KALRN KAT2A KAZN KCNK1 KCNMB1 KCTD17 KDM2A KIAA1755 KIF21B KIF3C KIFC2 KIT KLHDC2 KLHDC8A KLHL17 KMT5C KTN1 LAMA5 LAMP1 LAPTM4B LARGE1 LDLRAD4 LEMD2 LENG8 LGALS3BP LHX1 LHX2 LHX9 LIMD2 LIMK2 LIMS2 LIN7B LINGO2 LMX1A LOX LOXL1 LPAR2 LPIN3 LRATD1 LRP3 LRRC45 LRRTM2 LRSAM1 LTBP2 LTBP3 LUC7L3 LY6H MAB21L2 MAFK MAN1B1 MAN1C1 MAN2B2 MAN2C1 MAP3K10 MAP3K12 MAP6 MAP7 MAPK12 MAPK15 MAPK8IP2 MAPK8IP3 MAPKBP1 MARCHF8 MARVELD1 MAST1 MATCAP1 MATN4 MBD3 MBOAT7 MBTPS1 MCM5 MDGA1 MED23 MEGF6 MEIS1 MEIS2 MEIS3 METRN METTL22 METTL3 MFGE8 MGAT4B MGRN1 MIB2 MICAL1 MIGA2 MINK1 MMP14 MRC2 MRFAP1L1 MRNIP MRPS6 MST1 MSX1 MTUS2 MVK MXD4 MXRA8 MYBL2 MYH11 MYH9 MYLK MYO15B MYO5A MYO9B MYT1 MYT1L MZF1 NAA38 NACAD NALF1 NAT14 NAV2 NBEAL2 NCLN NDP NDST1 NDUFAF8 NELL2 NFATC4 NFRKB NHLH2 NINL NKAIN1 NKAIN3 NKTR NLGN1 NLRP1 NME3 NOG NOVA1 NPDC1 NPPB NPTN NPTX1 NPY2R NR2F1 NRBP2 NSG1 NSMF NUDT22 NUMA1 NXPH4 OBSL1 ODAD3 OGFR OLFM1 OLFM2 OLIG3 OSBPL5 OSBPL7 OTP P3H1 P3H3 PABPC1L PABPN1 PACS2 PAGR1 PAM PAPPA PCDH8 PCDH9 PCED1A PCSK4 PDIA2 PDK1 PDLIM7 PDZD4 PENK PEX6 PFKFB3 PFKFB4 PFKP PGAP1 PGAP4 PGAP6 PGGHG PGM2 PHYKPL PICK1 PIDD1 PIGQ PIK3R3 PILRB PLAT PLCXD3 PLEC PLEKHA4 PLEKHA5 PLEKHG5 PLEKHM2 PLEKHO1 PLOD1 PLPP4 PLPPR3 PLXDC1 PLXNA1 PLXNA3 PLXNA4 PLXNB1 PMEPA1 POLD4 POLE POLR2L PORCN POSTN POU2F2 POU3F1 POU4F1 PPFIA4 PPM1F PPM1L PPP1R12C PPP1R14A PPP1R14B PPP1R16A PPP1R17 PPP1R9B PPP2R5D PRDX2 PRELID3A PRKACA PRMT2 PROM1 PRPF40B PRPH PRRT2 PRSS23 PRSS35 PRSS53 PSMG4 PTGER3 PTK7 PTPRU PURG PWWP3A PXDN PXMP2 RAB11FIP3 RAI1 RALGAPA2 RALY RANGAP1 RAP1GAP RAPGEF5 RBFOX3 RDH10 REC8 RECQL4 REX1BD RFTN1 RGS12 RHOT2 RHOU RHPN1 RIMS3 RIMS4 RNF213 RNF44 RNPEP ROBO3 ROGDI RTN4R RUBCN RUSC1 SAMD11 SAMD14 SAP25 SBF1 SCAP SCG2 SCN3A SCRT1 SCUBE1 SCUBE3 SDC2 SDF2L1 SEC31B SEMA3B SEMA3C SEMA6C SENP3 SERPINE1 SEZ6L2 SGSM2 SGSM3 SH3BP2 SH3GLB2 SHC1 SHF SLC16A3 SLC17A6 SLC18A3 SLC19A1 SLC22A17 SLC25A29 SLC2A4RG SLC33A2 SLC35E2B SLC37A4 SLC38A10 SLC39A13 SLC4A2 SLC75A1 SLC8A2 SLIT1 SLIT2 SMAD6 SMAD9 SMARCA4 SMARCC2 SMG9 SMPD1 SNAPC4 SNRNP25 SNTA1 SORBS1 SOX11 SOX12 SPAG8 SPARC SPCS3 SPECC1L SPEG SPG7 SPOCD1 SPON2 SPPL2B SPSB4 SPTBN2 SRGAP1 SRGAP3 SRRM3 SRRM4 SRSF5 ST6GAL2 ST6GALNAC4 STAT2 STK11IP STRA6 STRIP1 STS STUB1 SUCNR1 SUGP2 SULF2 SUMF1 SVIP SYMPK SYNGAP1 SYT16 SYT5 TAF1C TAFAZZIN TAGLN TAMALIN TBC1D1 TBCD TCAP TEAD2 TELO2 TEX11 TFDP1 TGFBI THBS1 THBS3 THOP1 THSD4 TIA1 TIMELESS TLCD1 TLCD2 TLCD3B TMEM106C TMEM107 TMEM129 TMEM132A TMEM132E TMEM134 TMEM145 TMEM161A TMEM175 TMEM177 TMEM187 TMEM234 TMEM250 TMEM259 TMEM44 TMEM45A TMEM74B TMEM8B TMPRSS15 TMPRSS5 TNK2 TP53I3 TRABD TRMT9B TRNP1 TRO TSHZ2 TSPAN17 TSPAN18 TSPAN2 TSPAN4 TSTD1 TUBB3 TUG1 TYMS U2AF2 UBE2QL1 UBR4 ULK1 ULK3 UNC45A UNC5A UQCC1 USP20 USP40 VARS2 VASN VCL VGLL4 VIP VIPR2 VPS28 VPS8 VWA1 WDR1 WDR18 WDR27 WDR6 WDR86 WDR90 WDTC1 WLS WNT2B WNT3A WNT5A WSB1 WSCD2 YEATS2 YJU2B YPEL3 ZC3H18 ZFHX3 ZFHX4 ZFTRAF1 ZIC2 ZIC4 ZMYM3 ZNF219 ZNF300 ZNF423 ZNF449 ZNF512B ZNF618 ZNF629 ZNF692 ZNF703 ZNF711 ZNF76 ZNF862 ZSWIM8
Column: 42003_2025_8484_MOESM8_ESM.xlsx-DEG_UP_in_No_dSkM-Ensembl

Genes (844): ABCA2 ABHD14B ABR ABTB3 ACADVL ACAP3 ACP2 ACTG2 ACTN1 ACTR1B ADAM11 ADAM19 ADAMTS13 ADAMTS15 ADAMTS16 ADCYAP1 ADD2 ADGRF5 AFF3 AGAP3 AGER AGRN AHNAK AK1 AKAP8L AKT2 ALDH1A2 ALDH4A1 ALPK2 AMDHD2 ANAPC5 ANGPTL4 ANKFY1 ANKRD52 ANKRD6 ANKRD9 ANTKMT AP1G2 AP2M1 AP2S1 APBA1 APBA2 APC2 APCDD1 APLP2 ARF3 ARFGAP1 ARGLU1 ARHGAP1 ARHGEF17 ARHGEF25 ARHGEF7 ARMCX5 ASIC2 ASTN2 ATG4B ATP1A3 ATP1B1 ATP6V0E2 ATP9A ATRNL1 B2M B3GALT6 B3GAT1 B3GLCT B4GALNT4 B4GALT7 B4GAT1 BAIAP3 BARHL1 BARHL2 BCL2L1 BCL9L BEGAIN BMP1 BRD9 BRSK1 BRSK2 C1orf159 C21orf58 C2CD4C CACFD1 CACNA1C CACNA1H CACNG7 CADM1 CADM3 CADPS CALB1 CAMKK2 CAMTA2 CAPN1 CAPN10 CAPN15 CARHSP1 CASKIN1 CASZ1 CBARP CBLN1 CCDC136 CCDC28B CCDC3 CCDC88C CCDC92 CCN2 CCNF CCNL2 CCS CD151 CD248 CD276 CDC37 CDH2 CDH24 CDH4 CDH6 CDK10 CDK2 CDK5R2 CDKN2A CDKN2B CELF3 CELF5 CELSR3 CEP164 CERCAM CFAP410 CFH CHCHD5 CHID1 CHKB CHPF2 CHRNA4 CHST8 CHTF18 CIC CIRBP CLASRP CLCN7 CLDN11 CLDND2 CLEC18B CLEC18C CLEC3A CLIP2 CLN3 CLSTN1 CLSTN2 CNN1 CNR1 CNTFR CNTN2 COL11A1 COL18A1 COL26A1 COL27A1 COL2A1 COL4A1 COL4A2 COL5A1 COL5A2 COL7A1 COL8A1 COL9A1 COL9A2 COMMD4 COMTD1 COPZ2 CPA4 CPE CPLX1 CPT1A CPT1B CPXM1 CRABP1 CRIM1 CRIP2 CRLF1 CROCC CSNK1E CTSA CTSZ CTTN CTXN1 CUL9 CXXC1 CYBC1 CYFIP2 CYP26B1 D2HGDH DAB2 DAB2IP DACH1 DACH2 DACT2 DAPK3 DBNL DCBLD1 DCC DCHS2 DCTN1 DDB2 DDRGK1 DDX11 DEAF1 DENND4B DENND6B DGCR2 DGKZ DHRS13 DHRS3 DIP2A DIP2C DIRAS1 DISP3 DKK2 DLC1 DMD DNAAF9 DNAJC5 DNER DNM1 DOT1L DPYSL4 DRAXIN DRC4 DUS1L DVL1 DYNC2I2 EBF1 EDIL3 EDNRA EFEMP2 EFHC1 EFR3B EFS ELMO2 ELN EMC10 EME2 EMILIN2 EML3 ENDOG ENGASE ENO1 EPM2AIP1 ERBB4 EVL EVX2 EXD3 EXOC7 EXOSC10 FAM193B FAM227A FAM229A FAM234A FAM89B FANK1 FASTK FAXC FBF1 FBN1 FBXL17 FBXL19 FBXO44 FBXW5 FCHSD1 FHIP2B FIBP FILIP1L FIS1 FKBP10 FLNB FLNC FN1 FNDC5 FOXC1 FOXC2 FOXO6 FOXP1 FSTL1 FURIN FZD3 GAK GALNS GALNT1 GALNT14 GALNT8 GALT GATD1 GCDH GDF5 GDF6 GDPD3 GGA1 GGT7 GIGYF1 GIPC1 GLB1L2 GLIPR1 GOLGA1 GOLGA6L9 GOLGA8A GOLGA8B GPAA1 GPC2 GPR153 GPR162 GPRIN3 GRAMD2B GRIA2 GRIK1 GRIN2C GRIPAP1 GRK2 GRK6 GRN GULP1 H1-10 H4C11 HAPLN3 HDAC10 HDAC8 HECTD4 HES4 HES6 HEXD HGSNAT HIP1R HMGN3 HNF1B HNRNPA2B1 HNRNPK HOMER3 HOXA10 HOXA4 HOXA5 HOXA6 HOXB3 HOXB4 HOXB6 HOXC4 HOXC6 HOXD4 HOXD9 HSPA2 HSPBP1 HSPG2 HTRA1 HUWE1 ID1 ID2 ID3 IER3 IFITM3 IFT172 IGFBP3 IGFBP4 IGFBP7 IGFBPL1 IGLON5 IL11RA IL13RA1 IMPDH1 INHBA INPPL1 INTS1 IRAK1 IRGQ ISYNA1 ITGA1 ITGA11 ITGA3 ITGA7 ITGAV ITPK1 JADE1 JPH4 KALRN KAT2A KAZN KCNK1 KCNMB1 KCTD17 KDM2A KIAA1755 KIF21B KIF3C KIFC2 KIT KLHDC2 KLHDC8A KLHL17 KMT5C KTN1 LAMA5 LAMP1 LAPTM4B LARGE1 LDLRAD4 LEMD2 LENG8 LGALS3BP LHX1 LHX2 LHX9 LIMD2 LIMK2 LIMS2 LIN7B LINGO2 LMX1A LOX LOXL1 LPAR2 LPIN3 LRATD1 LRP3 LRRC45 LRRTM2 LRSAM1 LTBP2 LTBP3 LUC7L3 LY6H MAB21L2 MAFK MAN1B1 MAN1C1 MAN2B2 MAN2C1 MAP3K10 MAP3K12 MAP6 MAP7 MAPK12 MAPK15 MAPK8IP2 MAPK8IP3 MAPKBP1 MARCHF8 MARVELD1 MAST1 MATCAP1 MATN4 MBD3 MBOAT7 MBTPS1 MCM5 MDGA1 MED23 MEGF6 MEIS1 MEIS2 MEIS3 METRN METTL22 METTL3 MFGE8 MGAT4B MGRN1 MIB2 MICAL1 MIGA2 MINK1 MMP14 MRC2 MRFAP1L1 MRNIP MRPS6 MST1 MSX1 MT-CO3 MT-ND6 MTUS2 MVK MXD4 MXRA8 MYBL2 MYH11 MYH9 MYLK MYO15B MYO5A MYO9B MYT1 MYT1L MZF1 NAA38 NACAD NALF1 NAT14 NAV2 NBEAL2 NCLN NDP NDST1 NDUFAF8 NELL2 NFATC4 NFRKB NHLH2 NINL NKAIN1 NKAIN3 NKTR NLGN1 NLRP1 NME3 NOG NOVA1 NPDC1 NPEPL1 NPPB NPTN NPTX1 NPY2R NR2F1 NRBP2 NSG1 NSMF NUDT22 NUMA1 NXPH4 OBSL1 ODAD3 OGFR OLFM1 OLFM2 OLIG3 OSBPL5 OSBPL7 OTP P3H1 P3H3 PABPC1L PABPN1 PACS2 PAGR1 PAM PAPPA PCDH8 PCDH9 PCED1A PCSK4 PDIA2 PDK1 PDLIM7 PDZD4 PENK PEX6 PFKFB3 PFKFB4 PFKP PGAP1 PGAP4 PGAP6 PGGHG PGM2 PHYKPL PICK1 PIDD1 PIGQ PIK3R3 PILRB PLAT PLCXD3 PLEC PLEKHA4 PLEKHA5 PLEKHG5 PLEKHM2 PLEKHO1 PLOD1 PLPP4 PLPPR3 PLXDC1 PLXNA1 PLXNA3 PLXNA4 PLXNB1 PMEPA1 POLD4 POLE POLR2L PORCN POSTN POU2F2 POU3F1 POU4F1 PPFIA4 PPM1F PPM1L PPP1R12C PPP1R14A PPP1R14B PPP1R16A PPP1R17 PPP1R9B PPP2R5D PRDX2 PRELID3A PRKACA PRMT2 PROM1 PRPF40B PRPH PRRT2 PRSS23 PRSS35 PRSS53 PSMG4 PTGER3 PTK7 PTPRU PURG PWWP3A PXDN PXMP2 RAB11FIP3 RAI1 RALGAPA2 RALY RANGAP1 RAP1GAP RAPGEF5 RBFOX3 RDH10 REC8 RECQL4 REX1BD RFTN1 RGS12 RHOT2 RHOU RHPN1 RIMS3 RIMS4 RNF213 RNF44 RNPEP ROBO3 ROGDI RTN4R RUBCN RUSC1 SAMD11 SAMD14 SAP25 SBF1 SCAP SCG2 SCN3A SCRT1 SCUBE1 SCUBE3 SDC2 SDF2L1 SEC31B SEMA3B SEMA3C SEMA6C SENP3 SERPINE1 SEZ6L2 SGSM2 SGSM3 SH3BP2 SH3GLB2 SHC1 SHF SLC16A3 SLC17A6 SLC18A3 SLC19A1 SLC22A17 SLC25A29 SLC2A4RG SLC33A2 SLC35E2B SLC37A4 SLC38A10 SLC39A13 SLC4A2 SLC75A1 SLC8A2 SLIT1 SLIT2 SMAD6 SMAD9 SMARCA4 SMARCC2 SMG9 SMPD1 SNAPC4 SNRNP25 SNTA1 SORBS1 SOX11 SOX12 SPAG8 SPARC SPCS3 SPECC1L SPEG SPG7 SPOCD1 SPON2 SPPL2B SPSB4 SPTBN2 SRGAP1 SRGAP3 SRRM3 SRRM4 SRSF5 ST6GAL2 ST6GALNAC4 STAT2 STK11IP STRA6 STRIP1 STS STUB1 SUCNR1 SUGP2 SULF2 SUMF1 SVIP SYMPK SYNGAP1 SYT16 SYT5 TAF1C TAFAZZIN TAGLN TAMALIN TBC1D1 TBCD TCAP TEAD2 TELO2 TEX11 TFDP1 TGFBI THBS1 THBS3 THOP1 THSD4 TIA1 TIMELESS TLCD1 TLCD2 TLCD3B TMEM106C TMEM107 TMEM129 TMEM132A TMEM132E TMEM134 TMEM145 TMEM161A TMEM175 TMEM177 TMEM187 TMEM234 TMEM250 TMEM259 TMEM44 TMEM45A TMEM74B TMEM8B TMPRSS15 TMPRSS5 TNK2 TP53I3 TRABD TRMT9B TRNP1 TRO TSHZ2 TSPAN17 TSPAN18 TSPAN2 TSPAN4 TSTD1 TUBB3 TUG1 TYMS U2AF2 UBE2QL1 UBR4 ULK1 ULK3 UNC45A UNC5A UQCC1 USP20 USP40 VARS2 VASN VCL VGLL4 VIP VIPR2 VPS28 VPS8 VWA1 WDR1 WDR18 WDR27 WDR6 WDR86 WDR90 WDTC1 WLS WNT2B WNT3A WNT5A WSB1 WSCD2 YEATS2 YJU2B YPEL3 ZC3H18 ZFHX3 ZFHX4 ZFTRAF1 ZIC2 ZIC4 ZMYM3 ZNF219 ZNF300 ZNF423 ZNF449 ZNF512B ZNF618 ZNF629 ZNF692 ZNF703 ZNF711 ZNF76 ZNF862 ZSWIM8
Column: 42003_2025_8484_MOESM8_ESM.xlsx-DEG_UP_in_No_dSkM-GeneSymbol

Genes (675): ABCC4 ABCE1 ACBD3 ACTA1 ACTN2 AFAP1L1 AHCY AIRIM AKIRIN1 ALAS1 ANAPC13 ANP32B APLF APOBEC2 ARF1 ARF4 ARFGAP3 ARHGAP5 ARHGEF2 ARL16 ARPP21 ASH1L ASPN ATAD1 ATAT1 ATF3 ATF5 ATF6 ATF7IP ATG101 ATP1B2 ATP5F1A ATP5F1E ATP5MG ATP5PD ATP6V1D BCAN BDP1 BLOC1S2 BLOC1S6 BPTF BRF2 BRIX1 BTBD10 BTF3 BUB3 BUD31 C11orf58 C18orf21 C6orf62 C9orf78 CAMLG CAPN6 CAV3 CAVIN4 CBLL1 CCDC112 CCDC12 CCDC59 CCDC7 CCNB1IP1 CCNI CCNK CCNT1 CCSER2 CCT4 CCT6A CCT8 CD70 CDC27 CDC37L1 CDC42 CDC42EP4 CDC5L CDK11B CDK13 CDKN1A CDKN2AIP CDV3 CEBPZ CFAP68 CFAP97 CFDP1 CHMP5 CHODL CHRAC1 CIAO2B CIRSR CKM CKS2 CLINT1 CLTC CMBL CMSS1 CNBP COA6 COL15A1 COMMD6 COPB1 COPS2 COQ10B COX16 COX6A2 COX7A2L CREBBP CRK CRTAP CSNK1G1 CSNK2A2 CSRP3 CWC27 CYCS DAD1 DAP3 DBT DCAF1 DCAF7 DDIT3 DDX1 DDX10 DDX18 DDX21 DDX24 DDX27 DHRS7 DIS3 DLK1 DMAC2 DNAH14 DNAJA2 DNAJB9 DNAJC2 DNAJC3 DNAJC8 DNTTIP2 DPH5 DUSP6 DYNC1LI1 DYNLRB1 DYRK4 EBNA1BP2 ECD ECPAS EEA1 EEF1B2 EFHD2 EIF1 EIF2A EIF2B2 EIF2S1 EIF2S2 EIF2S3 EIF3A EIF3D EIF3E EIF3F EIF3H EIF3I EIF3M EIF4A1 EIF4B EIF5A ELOC EMC7 EP300 EPHB2 EPHB3 EPRS1 EPS15L1 ERBB3 ERH ESCO1 ESD ETF1 EXOSC5 EYA3 FABP5 FABP7 FADS1 FASN FBXO45 FBXW7 FGFBP3 FIP1L1 FKBP2 FOXN2 GADD45A GATAD1 GDF15 GFPT1 GIGYF2 GLE1 GLTP GLUL GMPS GNL2 GNL3 GOLGA7 GOLPH3L GPATCH11 GTF2E2 GTF2F1 GTPBP4 H1-4 H2BC21 H2BC5 H2BC8 H3-3B HADHA HAS2 HDAC2 HDIP1 HES5 HIGD2A HINT3 HIP1 HJV HMGA1 HMGB1 HNRNPC HNRNPF HNRNPH3 HPS5 HSCB HSD17B12 HSP90AB1 HSPA4 HSPA9 HSPB3 HSPD1 HSPH1 IGBP1 IGF2 IK IL17B ILF2 INPP5D IPO5 IPO7 IRF2BPL IRX5 ISG20L2 ITCH JPH1 KBTBD6 KIF2A KLF5 KLHL12 KPNA1 KPNA2 KPNA3 KREMEN2 L1TD1 LAMP2 LAPTM4A LARP1B LARS1 LCORL LDHB LEMD3 LIAS LIMA1 LIMS1 LIN52 LMOD3 LRRC8B LSM3 LYAR MAN1A2 MARCHF5 MCAM MCPH1 ME2 MEAF6 MED19 MEF2C MEGF10 MEGF9 METTL2B MKRN1 MORF4L1 MPC1 MPHOSPH10 MRPL13 MRPL18 MRPL32 MRPL45 MRPL48 MRPL49 MRPS18B MRPS23 MRPS35 MSANTD4 MTHFD1L MTHFD2 MTIF3 MTPAP MTRFR MYBPH MYH2 MYH3 MYH8 MYL1 MYL11 MYL4 MYO10 MYOG MYOT NAA15 NABP2 NACA NAMPT NAP1L1 NARS1 NCOA4 NDRG1 NDUFAF2 NDUFB3 NDUFB7 NEB NES NET1 NEU1 NEXN NFE2L2 NFKBIA NIFK NIP7 NMNAT2 NOB1 NOC3L NOL11 NOL7 NOLC1 NOP58 NPM1 NSA2 NSRP1 NTRK2 NUCLEOLIN NUDC NXT1 OGFOD1 OGN ORC5 OSBP OXA1L PA2G4 PABPC1 PAIP2 PARD3 PARD3B PATL1 PAX7 PCYOX1 PDCD2L PDLIM3 PELP1 PFDN1 PFDN2 PFDN4 PGAM5 PHF12 PHF3 PI15 PINX1 PITX2 PJA2 PLEKHB2 PLIN2 PLP1 PMAIP1 PMP2 PNMA1 PNN PNRC1 POC1B PODXL POLE3 POLR1D POLR2M PPA1 PPIB PPIG PPIL4 PPP1R10 PPP1R15B PPP2R2A PPP2R2B PRDM5 PRDX5 PREPL PRKAB1 PRPF3 PRPF38B PRPF4 PRRC1 PSAT1 PSMC1 PSMC4 PSMD10 PSMD12 PSMD7 PTDSS1 PTMA PTN PTPN11 PTPRZ1 PUM3 PURA PWWP2A QKI QSER1 RAB10 RAB14 RAB3GAP2 RACK1 RAD23A RALA RAN RASSF8 RB1 RBM22 RBM23 RBM25 RBM28 RFK RGS16 RGS2 RIMS1 RMP64 RNF114 RNF126 RPF2 RPL10 RPL10A RPL11 RPL12 RPL13 RPL13A RPL14 RPL15 RPL17 RPL18 RPL18A RPL19 RPL21 RPL22 RPL23 RPL24 RPL26 RPL28 RPL29 RPL3 RPL30 RPL31 RPL32 RPL35A RPL36 RPL36AL RPL37 RPL37A RPL38 RPL4 RPL5 RPL6 RPL7 RPL7A RPL9 RPLP0 RPLP1 RPLP2 RPS10 RPS12 RPS13 RPS14 RPS15 RPS15A RPS16 RPS17 RPS18 RPS19 RPS2 RPS23 RPS24 RPS25 RPS26 RPS27A RPS4Y1 RPS6 RPS7 RPS8 RPSA RRM2B RRN3 RRP15 RRP1B RSL1D1 RSL24D1 RWDD1 SAMD8 SARS1 SAT1 SBDS SBNO1 SCD SCG5 SCLT1 SCML1 SDCBP SDCCAG8 SDE2 SEC11C SEC31A SEMA6A SENP1 SENP6 SEPTIN10 SEPTIN7 SERBP1 SERPINF1 SET SF1 SF3A1 SF3A3 SF3B4 SFRP2 SIKE1 SIN3A SLAIN2 SLC11A1 SLC17A5 SLC1A5 SLC25A3 SLC25A44 SLC25A5 SLC31A1 SLC3A2 SLC44A1 SLC4A7 SLF2 SLN SLTM SLU7 SMARCA5 SMC3 SMIM24 SMIM30 SMNDC1 SMPX SNRPB2 SNRPC SNX3 SOX2 SOX9 SPAG7 SPARCL1 SPART SPECC1 SPTY2D1 SQSTM1 SRF SRFBP1 SRGAP2C SRPRB SRSF12 SRSF4 SSR2 ST13 STAU1 STK39 STT3A SUCLG1 SUCO SUGT1 SWAP70 SYAP1 SYF2 SYNPO2L SYT11 TAF13 TAF1D TATDN1 TCEA1 TERF2 TET1 TET2 TFAM TFCP2 TIMM9 TJP1 TLK2 TMCO1 TMEM14C TMEM158 TMEM192 TMEM31 TMEM35A TMEM87A TMF1 TNNC1 TNNC2 TNNI1 TNNI2 TNNT1 TNNT2 TNNT3 TOMM70 TOP1 TP53 TPM3 TPT1 TRDN TRH TRIAP1 TRIB3 TRIM55 TSEN15 TSR1 TTC1 TTLL7 TTN TUBA4A TXNRD1 UBAP2 UBE2Q2 UBXN4 UIMC1 UNC45B UQCRB UQCRC2 URI1 USE1 USP14 UXT VAPA VBP1 VDAC1 VGF VIM VMA22 VPS72 WARS2 WBP11 WDR12 WDR3 WIPF2 WIPF3 WNT7B XPO4 XPOT YBX1 YBX3 YES1 YIPF5 YME1L1 YWHAE YY1 ZC3H13 ZCCHC7 ZFR ZMAT2 ZMAT3 ZNF106 ZNF277 ZNF419 ZNF608 ZNF670 ZNF677 ZNF91 ZNG1B ZNHIT6 ZRANB2 ZRSR2 ZZZ3
Column: 42003_2025_8484_MOESM8_ESM.xlsx-DEG_UP_in_t-NMO-Ensembl; 42003_2025_8484_MOESM8_ESM.xlsx-DEG_UP_in_t-NMO-GeneSymbol

Genes (17): ADA2 CRYBB2 DPPA4 GAS7 GATD3 HLA-C IAPP ICAM1 LARGE1 NNAT NUP43 PWP2 RPS26 SLC39A4 SMIM24 TARS1 ZNF714
Column: 42003_2025_8484_MOESM10_ESM.xlsx-DEG_UP_in_tNMO-Ensembl; 42003_2025_8484_MOESM10_ESM.xlsx-DEG_UP_in_tNMO-GeneSymbol

Genes (22): AJAP1 CHCHD2 CHL1 CNTN2 DBNL HOXA4 HOXA5 LDOC1 MXRA7 NECAB1 NHLH2 NSG1 PDPR PEX6 PGAP4 RPL10 SLITRK2 SLITRK4 SRP14 SUOX UPK3BL1 WNK1
Column: 42003_2025_8484_MOESM10_ESM.xlsx-DEG_UP_in_tNMO_DMD-Ensembl

Genes (23): AJAP1 CHCHD2 CHL1 CNTN2 DBNL HOXA4 HOXA5 LDOC1 MT-ND3 MXRA7 NECAB1 NHLH2 NSG1 PDPR PEX6 PGAP4 RPL10 SLITRK2 SLITRK4 SRP14 SUOX UPK3BL1 WNK1
Column: 42003_2025_8484_MOESM10_ESM.xlsx-DEG_UP_in_tNMO_DMD-GeneSymbol

Paper: PMC12276242
